Paper: PMC12890114
Source: Rummagene, which extracts columns of genes from supplementary tables. Genes are given as human symbols even where the study used another organism, and not in the table's order.

Column: pone.0339491.s009.xlsx-S2_Table-Supplemental_Table_2_Transcripts_genes_and_variants_used_for_CHIP_calling
Genes (65): RAD21, GNA13, TET2, IKZF3, IKZF1, CTCF, BRAF, CEBPA, PTPN11, ASXL2, PDS5B, EZH2, DNMT3A, KRAS, PTEN, SETBP1, RUNX1, ETNK1, NRAS, U2AF2, GNAS, SETD2, SMC3, SF3B1, IDH1, BCORL1, MPL, BCOR, JAK1, PHIP, JAK3, NPM1, SETDB1, PRPF8, EED, CUX1, STAG2, ZRSR2, PHF6, JAK2, PPM1D, TP53, GATA3, GATA1, FLT3, GATA2, IDH2, SUZ12, BRCC3, IKZF2, CBL, KIT, U2AF1, EP300, LUC7L2, WT1, ASXL1, CREBBP, GNB1, STAG1, SMC1A, KDM6A, NF1, CBLB, ETV6

Column: pone.0339491.s009.xlsx-S4_Table-Supplemental_Table_4_463_CHIP_variants_identified_in_CATHGEN
Genes (32): TP53, IDH2, DNMT3A, PPM1D, MPL, LUC7L2, NF1, SF3B1, CBL, ZRSR2, KRAS, SETDB1, IDH1, IKZF3, JAK2, CEBPA, BCOR, ASXL2, CUX1, SETBP1, GNB1, SMC3, CREBBP, CBLB, GNAS, TET2, ASXL1, PHIP, JAK3, PRPF8, BCORL1, KDM6A
